Paper: PMC9949126 (part 2 of 2)
Gene lists read by software from the paper's tables and supplementary files (Rummagene). Names were converted to human gene symbols, whatever the organism studied; row order is not kept.

Column: media-11.csv--ensembl
Genes (1650): ABCA2, ABCA3, ABCA7, ABCC10, ABCC5, ABCD4, ABHD11, ABHD12, ABHD14B, ABHD8, ABTB1, ACAA1, ACAA2, ACACB, ACAD10, ACAD11, ACADVL, ACAP3, ACBD4, ACSS1, ACTN4, ACTR1B, ADAM11, ADAM15, ADAMTS10, ADAMTS13, ADCK5, ADCY2, ADCY6, AGAP2, AGAP4, AGRN, AHI1, AIF1L, AIFM2, AIFM3, AKAP8L, AKT2, ALDH1L1, ALDH2, ALDOA, ALKBH5, ALS2CL, AMDHD2, AMPD2, AMT, AMY2B, ANAPC15, ANAPC7, ANGEL1, ANGEL2, ANGPTL2, ANK1, ANKDD1A, ANKRD10, ANKRD12, ANKRD13A, ANKRD13B, ANKRD29, ANKRD54, ANKRD9, ANKS3, ANKS6, ANKZF1, ANTKMT, AP1G2, AP1S1, AP4M1, APC2, APOE, APP, APRT, ARFGAP1, ARFRP1, ARGLU1, ARHGAP21, ARHGAP22, ARHGAP27, ARHGAP33, ARHGAP4, ARHGEF1, ARHGEF4, ARID1A, ARID4B, ARIH2, ARL16, ARL6IP1, ARL6IP4, ARPC5, ARPC5L, ARRB2, ARRDC1, ARSA, ASB1, ASB13, ASIC1, ASIC3, ASIC4, ASPHD1, ASPNAT, ASPSCR1, ATAD3B, ATF4, ATG16L2, ATG4D, ATOX1, ATP1A1, ATP1A3, ATP2B1, ATP5F1B, ATP5F1E, ATP5IF1, ATP5MC1, ATP5ME, ATP5MF, ATP5MG, ATP5MJ, ATP5MK, ATP5PO, ATP6AP1, ATP6V0C, ATP6V1A, ATP6V1B2, ATP9A, ATRX, AUP1, AURKAIP1, AVEN, B3GAT1, B3GAT3, B4GALNT4, B4GALT3, BAD, BAIAP2L2, BANF1, BAP1, BASP1, BATF3, BAZ1B, BBLN, BDH1, BEX2, BEX3, BLOC1S1, BLTP2, BMP1, BNIP1, BNIP3, BORCS8, BRAT1, BRD4, BRF1, BRI3, BRICD5, BRINP3, BRPF3, BRSK2, BSG, BTAF1, BTNL9, BUD31, C12orf57, C19orf25, C19orf53, C19orf81, C1QL2, C1QTNF4, C1orf122, C1orf159, C1orf56, C22orf39, C2orf72, C5orf63, C6orf136, C8orf82, CA11, CABLES1, CABP1, CACNA1H, CACNG2, CAD, CALM2, CAMK1, CAMK4, CAMKK2, CAMTA2, CANX, CAP2, CAPN3, CAPNS1, CAPRIN2, CARNS1, CASC3, CASKIN1, CBX6, CC2D1A, CCDC107, CCDC14, CCDC181, CCDC22, CCDC24, CCDC57, CCDC74A, CCDC85B, CCDC88B, CCHCR1, CCM2L, CCNL2, CCNQ, CCS, CCT2, CD22, CD276, CD99, CDAN1, CDC14B, CDC25B, CDC34, CDC37, CDC42, CDC42SE1, CDC50A, CDH24, CDK10, CDK16, CDK18, CDK20, CDK5, CDK5RAP3, CDK9, CDKL2, CEBPD, CELF4, CELF6, CELSR3, CENATAC, CEND1, CENPT, CEP131, CEP95, CERCAM, CERS1, CERS4, CES4A, CFAP119, CFAP210, CFAP410, CFAP69, CFAP70, CFLAR, CHADL, CHCHD10, CHCHD2, CHFR, CHGB, CHKA, CHLSN, CHMP1A, CHMP4B, CHMP6, CHRD, CHTF18, CIAO2B, CIAO3, CIRBP, CISD3, CIT, CLASRP, CLCN7, CLDND2, CLEC11A, CLEC2L, CLEC4G, CMC2, CMYA5, CNBP, CNIH2, CNTN1, CNTNAP1, CNTNAP2, CNTROB, COA3, COA5, COA8, COL11A1, COL11A2, COL16A1, COL18A1, COL20A1, COL23A1, COL26A1, COL5A3, COL6A1, COL6A3, COL7A1, COL9A2, COL9A3, COMMD4, COMMD6, COMTD1, COPG1, COPS5, COPS6, COPS9, COQ4, CORO6, CORO7, COX14, COX17, COX20, COX4I1, COX6A1, COX6B1, COX7A2, COX7C, CPAP, CPE, CPEB4, CPLX1, CPLX2, CPNE1, CPNE7, CPSF1, CPT1B, CREBZF, CREG2, CRELD2, CRIM1, CRIP3, CROCC, CRTC2, CSAD, CSF1R, CSKMT, CSRNP3, CST3, CTC1, CTNNAL1, CTNNB1, CTSA, CTSB, CTSD, CTSF, CTTN, CTXN2, CUEDC1, CUL9, CWF19L2, CXXC5, CYB561D1, CYB5R2, CYB5R3, CYBC1, CYP51A1, CYSTM1, CYTH1, DALRD3, DBI, DCAF11, DCAF8, DCTN3, DCUN1D1, DCXR, DDAH1, DDAH2, DDIT3, DDRGK1, DDT, DDX17, DDX24, DDX41, DDX51, DDX54, DEF8, DEK, DELE1, DENND3, DESI1, DGAT1, DGCR6, DGCR6L, DGKD, DGKQ, DHPS, DHRS4L2, DIO2, DISP3, DKK3, DMAP1, DMPK, DNAH1, DNAJA1, DNAJA2, DNAJB2, DNAJC14, DNAJC4, DNAL4, DNHD1, DNM2, DNPH1, DOC2A, DOCK6, DOHH, DOT1L, DPH7, DPM2, DPM3, DPP7, DPY19L2, DPYSL2, DRAP1, DRC4, DST, DUS1L, DUSP15, DUSP23, DUSP7, DVL2, DXO, DYNC1H1, DYNC1I2, DYNC1LI2, DYNLT1, E4F1, ECHDC2, ECHS1, EDF1, EEF1A1, EEF1B2, EEF2, EFS, EGFL8, EGLN2, EGR3, EID1, EIF2B5, EIF3E, EIF3K, EIF3L, EIF4A2, EIF4G1, EIF4H, EIF5B, ELAVL4, ELMO2, ELMOD3, ELOB, ELOF1, ELOVL1, EMC6, EME2, EMG1, EMID1, EML3, ENG, ENGASE, ENHO, ENOSF1, ENOX1, ENTR1, EOLA1, EOLA2, EPB41L3, EPB41L4B, EPHA10, EPHB3, EPOR, EPS8L2, ERBB3, ERCC1, ESF1, ESRRA, ESYT1, ESYT2, EVL, EXD3, EXOSC10, FAAH, FADS3, FAHD2A, FAHD2B, FAM153A, FAM219B, FASTK, FAU, FBF1, FBH1, FBXL15, FBXL8, FBXO2, FBXO41, FBXO44, FBXO6, FBXO7, FBXW5, FBXW7, FDX2, FGF1, FGF17, FGFR3, FHIP2B, FHOD1, FLNB, FOXO4, FOXP1, FSD1, FTCD, FTH1, FTL, FYRD1, G3BP2, GAA, GABARAP, GABARAPL2, GABBR1, GABRA1, GABRB1, GADD45GIP1, GALT, GAPDH, GAS7, GATD1, GBA2, GBF1, GCC2, GCN1, GCSH, GDI1, GGT7, GHITM, GK5, GLS, GLTP, GMFG, GMPPA, GNAL, GNAO1, GNB1, GNB2, GNB3, GNG3, GOLGA3, GOLGA8A, GOLGA8B, GOLGA8N, GOT1, GP1BB, GPC1, GPCPD1, GPHRA, GPHRB, GPM6A, GPM6B, GPSM1, GPT, GPX4, GRAMD1A, GREM1, GRIK1, GRIN1, GRIN2C, GRIP2, GRK4, GSDMD, GSS, GSTK1, GSTP1, GTF3A, GTF3C5, GUK1, GYS1, H1-10, H2AZ1, HADHA, HAGHL, HAPLN2, HAPLN4, HAUS7, HCFC1R1, HDAC3, HDAC5, HDAC6, HDAC7, HDDC3, HDHD5, HERPUD1, HES4, HES6, HEXD, HGS, HHATL, HID1, HIF3A, HILPDA, HINT1, HIP1R, HLF, HMGB1, HMGN1, HMGN3, HMOX2, HNRNPA1, HNRNPA2B1, HNRNPH2, HNRNPL, HOMER3, HPN, HPS1, HSBP1, HSBP1L1, HSF1, HSF4, HSP90AA1, HSP90AB1, HSP90B1, HSPA12B, HSPA13, HSPA1B, HSPE1, HTATSF1, HTT, HYAL2, HYI, HYOU1, ID1, ID3, IDS, IFI27L2, IFI44, IFI6, IFT172, IFT20, IFT57, IGLON5, IL11RA, IL17RC, IL34, IMMP1L, INAFM2, ING4, ING5, INPP1, INPP5J, INTS11, IQCK, IQSEC1, IRAK1, ISCU, ISOC2, ITGA7, ITGAX, ITGB3BP, ITGB4, ITM2B, ITPKB, IZUMO4, JRK, KANK3, KAT2A, KCNAB2, KCNAB3, KCNH3, KCNIP2, KCNIP4, KCNJ6, KCNN1, KCNQ2, KCNT1, KCTD16, KCTD17, KDM4B, KEAP1, KHDRBS1, KIAA0319L, KIAA0930, KIAA1755, KIF1A, KIF1B, KIF1C, KIF22, KIF3A, KIF5A, KIF5C, KIFC2, KLC4, KLF13, KLHDC4, KLHL17, KLHL21, KMT2E, KRR1, KXD1, L3MBTL1, LAGE3, LAMA5, LAMB1, LAMTOR2, LAMTOR4, LAMTOR5, LAS1L, LAT, LCAT, LCN12, LCNL1, LDLRAP1, LEMD2, LENG8, LETMD1, LGI3, LGI4, LIMD2, LIME1, LIMK1, LIMS2, LKAAEAR1, LMO4, LMTK1, LOC102724023, LOC122513141, LOC730098, LONP1, LPAR6, LPCAT1, LRCH4, LRRC75A, LRWD1, LSM3, LSR, LSS, LTC4S, LTO1, LUC7L, LYNX1, LYSMD4, LZTR1, LZTS3, MACF1, MAG, MAGEH1, MAMDC4, MAN1A2, MAN2A2, MAN2C1, MAP1B, MAP2, MAP2K2, MAP2K5, MAP3K14, MAP3K20, MAP3K3, MAP3K6, MAP4K5, MAP9, MAPK1, MAPK11, MAPRE2, MAPT, MARCKS, MAT2A, MATCAP1, MATK, MAU2, MBD3, MBD6, MBP, MCF2L, MCM7, MCRIP2, MED19, MED23, MED24, MED9, MEGF8, MEIS3, METRN, METTL25B, METTL3, MGST3, MICA, MICAL1, MICAL2, MICAL3, MICALL2, MICOS10, MIEN1, MIGA2, MINK1, MISP3, MKNK1, MLF2, MLST8, MLXIPL, MMD2, MOAP1, MOBP, MOG, MOK, MORF4L1, MOSPD3, MOV10, MPHOSPH8, MPHOSPH9, MRNIP, MROH1, MRPL12, MRPL2, MRPL27, MRPL36, MRPL38, MRPL41, MRPL43, MRPL51, MRPL52, MRPS21, MRPS24, MRPS25, MRPS26, MRPS34, MRPS6, MT1E, MT1M, MT2A, MT3, MTFR1L, MTHFD1L, MTHFR, MTPN, MTURN, MUS81, MVD, MYDGF, MYG1, MYL11, MYL5, MYL6B, MYO15A, MYO15B, MYO9B, MYT1L, MZF1, MZT2A, MZT2B, NAA10, NAA38, NACA, NACC2, NANOS3, NAP1L1, NAP1L2, NAP1L3, NAP1L4, NASP, NAT9, NBEAL2, NBPF11, NCAN, NCBP2AS2, NCDN, NCKAP1, NCKIPSD, NCLN, NCOR1, NDRG2, NDRG3, NDUFA1, NDUFA11, NDUFA12, NDUFA3, NDUFA6, NDUFAF3, NDUFAF8, NDUFB1, NDUFB10, NDUFB2, NDUFB3, NDUFB8, NDUFS5, NDUFS7, NECAB1, NECAB3, NEFH, NEFM, NEGR1, NEIL1, NEMF, NENF, NEURL1, NFATC4, NFIA, NFIC, NFIX, NFKBIL1, NHERF2, NHP2, NICN1, NIPAL2, NISCH, NKAIN4, NME2, NME3, NME4, NOMO1, NOVA2, NOXA1, NPDC1, NPIPA1, NPIPA2, NPIPA5, NPM2, NPM3, NQO2, NR3C1, NRBP2, NRIP3, NRXN1, NSF, NSG1, NSMF, NSUN2, NSUN5, NT5C2, NTM, NTRK2, NUBP2, NUCB1, NUCKS1, NUDT2, NUDT5, NUMA1, NUP210, NXF1, OAZ1, OBSCN, OBSL1, OCIAD1, ODAD3, OGA, OGFOD2, OGT, OPLAH, OPRK1, OPTN, OSBP, OSBPL7, OST4, OSTF1, P2RX6, P3H3, P4HTM, PABPC1, PABPN1, PACS2, PACSIN1, PACSIN3, PAGR1, PALD1, PAM16, PAN2, PANX2, PAPSS1, PAQR6, PARP2, PARP6, PAXX, PBX2, PC, PCBD1, PCBP1, PCBP2, PCBP4, PCDH20, PCDH9, PCED1A, PCNT, PCP4, PCSK1N, PCSK4, PCSK6, PDCD5, PDE2A, PDIA2, PDPR, PDXK, PDZD4, PDZD7, PEAR1, PEBP1, PEMT, PET100, PEX10, PEX39, PFDN2, PFDN5, PFDN6, PFKFB3, PGAP2, PGBD5, PGGHG, PGK1, PGLS, PHACTR1, PHC1, PHF1, PHKA2, PHLDB1, PHPT1, PHYKPL, PI16, PICK1, PIDD1, PIGF, PIGQ, PIGV, PIK3R1, PILRB, PIN1, PINK1, PIP5K1C, PKD1, PLA2G4B, PLA2G4C, PLAAT3, PLCB2, PLCB3, PLCG1, PLCH2, PLD2, PLEKHB2, PLEKHH1, PLEKHJ1, PLEKHM2, PLK3, PLPP7, PLXNA1, PLXNB1, PLXND1, PNCK, PNKD, PNMA1, PNMA2, PNMA3, PNPLA6, PNPLA7, POLD4, POLE, POLR2H, POLR2I, POLR2J, POLR3F, POM121, POM121C, POMGNT1, POMP, POMT1, POU6F1, PPFIA4, PPIA, PPIE, PPIG, PPIP5K1, PPP1R10, PPP1R12A, PPP1R14B, PPP1R16B, PPP1R35, PPP1R37, PPP1R3F, PPP1R7, PPP2R5B, PPP3CA, PPP3CB, PPP3R1, PPP6R3, PPT1, PRADC1, PRCD, PRDM2, PRDX2, PRELID1, PRELID3A, PRKAB2, PRKAR1A, PRKCB, PRKCE, PRKRIP1, PRMT1, PRPF40B, PRR12, PRR3, PRR7, PRRC2A, PRRT2, PSD, PSD3, PSIP1, PSMB10, PSMD10, PSMD2, PSMD8, PSME2, PTDSS2, PTGDS, PTMA, PTOV1, PTP4A3, PTPRN, PTTG1IP, PUSL1, PWWP3A, PXMP2, QRICH2, QTGAL, QTRT1, RAB11B, RAB11FIP3, RAB15, RAB26, RAB37, RAB4A, RABEP1, RABEP2, RABL2A, RAC1, RALA, RALGDS, RAMP1, RAMP3, RANBP10, RANGRF, RAP1GAP, RAPGEF3, RAPGEF4, RASGRF2, RASGRP2, RASL10A, RASSF1, RASSF4, RAVER2, RBCK1, RBFA, RBFOX3, RBIS, RBM5, RCAN1, RCE1, RCN2, REEP1, REEP2, RELL2, REPS1, RETREG1, REX1BD, REXO4, RFC4, RGCC, RGL2, RGS11, RGS12, RGS6, RHBDD3, RHBDF1, RHBDL1, RHEBL1, RHOB, RHOT2, RHPN1, RIMKLB, RIPK1, RLF, RNASEH2C, RNASEK, RNASET2, RNF11, RNF112, RNF157, RNF181, RNF208, RNF25, RNF7, RNPEPL1, ROBO3, ROGDI, ROMO1, RPAIN, RPL10, RPL11, RPL12, RPL13A, RPL17, RPL18, RPL21, RPL22, RPL23, RPL23A, RPL24, RPL26, RPL27, RPL27A, RPL28, RPL29, RPL30, RPL32, RPL34, RPL35, RPL35A, RPL36, RPL36A, RPL36AL, RPL37, RPL37A, RPL38, RPL39, RPL4, RPL41, RPL5, RPL7, RPL7A, RPLP1, RPLP2, RPN1, RPP21, RPP25, RPS10, RPS11, RPS12, RPS13, RPS14, RPS15, RPS15A, RPS16, RPS18, RPS19, RPS19BP1, RPS20, RPS21, RPS23, RPS24, RPS25, RPS26, RPS27, RPS27A, RPS27L, RPS28, RPS29, RPS6KB2, RPS6KL1, RPS7, RPS8, RRP1, RRP8, RSAD1, RSF1, RSKR, RSPH14, RSRP1, RTEL1, RTF1, RTL5, RTN1, RTN4, RUBCN, RXFP1, RYR3, S100A1, S100B, SAP25, SARM1, SAT2, SBF1, SCAMP5, SCN1B, SCN2A, SCN4B, SCNN1D, SCRIB, SCRN2, SCRT1, SCRT2, SDHAF1, SDR39U1, SEC31B, SEC61A1, SEC62, SELENOF, SELENOH, SELENON, SELENOO, SELENOW, SEMA3B, SEMA4G, SEPTIN7, SERBP1, SERF2, SERINC1, SERPINI1, SET, SETD4, SETD6, SFMBT2, SFSWAP, SFXN5, SGSM2, SGSM3, SGTA, SH2B1, SH2B2, SH3GLB2, SHANK3, SHARPIN, SHC1, SHC2, SHISA4, SHISA8, SIGIRR, SIRAL2, SIVA1, SLC12A9, SLC19A1, SLC22A17, SLC25A11, SLC25A29, SLC25A39, SLC29A2, SLC29A4, SLC35H1, SLC38A3, SLC44A2, SLC4A10, SLC5A6, SLC6A1, SLC6A7, SLC7A6, SLC9A5, SLIRP, SMAD3, SMDT1, SMG5, SMIM17, SMIM26, SMIM29, SMIM45, SMOC1, SMOX, SMPD3, SMPD4, SNCA, SNN, SNRNP70, SNRPG, SNRPN, SNX22, SOBP, SOHLH1, SORBS3, SORL1, SOX15, SPA17, SPACA6, SPACA9, SPAG7, SPATA20, SPATA33, SPEF1, SPEG, SPG7, SPHK2, SPIRE2, SPMIP6, SPNS2, SPOCK2, SPON2, SPPL2B, SPRYD3, SPSB3, SPTBN4, SRA1, SRP14, SRPK2, SRPK3, SRRM3, SRRM4, SRRT, SRSF5, SRSF6, SSBP4, SSR2, SSTR2, ST13, STAB1, STAC2, STAG2, STARD3, STARD9, STK11, STK11IP, STK36, STMN1, STMN3, STRC, STUB1, STX10, STX7, SUB1, SUGP2, SULT4A1, SUMO2, SURF2, SV2B, SWI5, SYMPK, SYNC, SYNGAP1, SYNGR1, SYNM, SYP, SYT1, SYT2, SYT4, TACC1, TAF1C, TAF7, TAFAZZIN, TARBP1, TARBP2, TAX1BP1, TBC1D13, TBC1D2, TBC1D31, TBC1D9B, TBCD, TBKBP1, TBX2, TCAF1, TCF25, TDRD9, TDRP, TECPR1, TEDC1, TEDC2, TELO2, TEPSIN, TERF2IP, TFEB, TFRC, TGFBR3L, THAP7, THBS3, THEM4, THEM6, THOC1, THRB, TIMM13, TIMM8A, TMA7, TMBIM6, TMC6, TMED2, TMEM125, TMEM126B, TMEM132E, TMEM141, TMEM14B, TMEM151B, TMEM191B, TMEM191C, TMEM208, TMEM219, TMEM221, TMEM235, TMEM256, TMEM258, TMEM259, TMEM265, TMEM268, TMEM63A, TMEM74B, TMEM80, TMSB4X, TMUB1, TMX4, TNFRSF25, TNFRSF6B, TNK2, TNS2, TNXB, TOM1L2, TOMM6, TOMM7, TOP3B, TOP6BL, TP53TG5, TPCN1, TPD52L2, TPPP, TPRG1L, TRABD, TRADD, TRAPPC12, TRAPPC6B, TRIM17, TRIM3, TRIM41, TRIM66, TRIP6, TRMT112, TRMT2A, TRMT61A, TRMU, TRO, TRPM2, TSC22D1, TSEN54, TSLIG1, TSNAXIP1, TSPAN4, TSPOAP1, TSPYL4, TTC14, TTC7A, TTC9B, TTL, TTLL12, TTLL3, TTR, TTYH1, TUBA1A, TUBA1B, TUBB, TUBB2A, TUBGCP6, TXNL4A, U2AF1L4, UAP1L1, UBA7, UBAP1L, UBB, UBE2M, UBE2S, UBE2Z, UBL5, UBQLN2, UCKL1, UCN, UGGT2, ULK3, UNC80, UPF2, UPK3BL1, UPP1, UQCC3, UQCR10, UQCR11, UQCRH, UQCRQ, USP11, USP20, USP31, USP36, USP40, USP49, USP7, UXT, VAMP1, VAMP2, VAPA, VARS2, VGF, VGLL4, VKORC1, VPS25, VPS28, VPS39, VPS9D1, VSIR, VSTM2B, VWA5B2, WASF1, WASHC1, WASHC2A, WBP1, WDR13, WDR17, WDR19, WDR27, WDR54, WDR83OS, WDR90, WSB1, YJEFN3, YJU2B, YPEL3, YWHAB, YWHAE, YWHAG, ZBTB1, ZBTB16, ZBTB20, ZBTB47, ZBTB7A, ZBTB7B, ZC3H13, ZC3H6, ZCCHC2, ZCRB1, ZCWPW1, ZDHHC11B, ZER1, ZFAND2A, ZFAND2B, ZFAND5, ZFP62, ZFPM1, ZFR2, ZFTRAF1, ZFYVE16, ZFYVE19, ZFYVE27, ZGLP1, ZMAT5, ZMIZ1, ZMIZ2, ZMYND19, ZNF135, ZNF266, ZNF276, ZNF334, ZNF335, ZNF337, ZNF33A, ZNF341, ZNF449, ZNF467, ZNF512B, ZNF514, ZNF524, ZNF641, ZNF655, ZNF692, ZNF74, ZNF783, ZNF785, ZNF789, ZNF83, ZNF84, ZNF875, ZNG1A, ZNG1E, ZNHIT1, ZSWIM8, ZYG11B

Column: media-6.csv--Gene
Genes (1031): AAR2, ABCA9, ABCG2, ABHD12B, ABHD17C, ACAD10, ACADVL, ACAP2, ACER3, ACOT8, ACSS3, ACTA2, ADCK1, ADCY8, ADGRA1, ADI1, AFAP1, AFF1, AFG1L, AFMID, AGBL4, AHNAK2, AIF1, AK2, AK9, AKR1C3, AKR7A2, ALG12, AMN1, AMOTL1, ANAPC1, ANK1, ANKIB1, ANKRD11, ANKRD16, ANKRD34A, ANKRD34C, ANKRD40, ANKRD49, ANXA1, AP3S1, APPBP2, APRT, ARHGAP39, ARHGAP9, ARHGDIB, ARHGEF11, ARHGEF6, ARK2N, ARL14EP, ARL6, ARL6IP6, ARMC7, ARMCX1, ARRDC2, ASB3, ASB6, ASIC1, ASIC3, ATAT1, ATF3, ATF7, ATG9B, ATP13A1, ATP1A1, ATP23, ATP8A2, ATPAF2, ATRAID, B3GNT9, BAG3, BAHD1, BATF3, BBC3, BBOX1, BBS1, BCAM, BDP1, BICD2, BIN3, BMAL1, BOD1L1, BPGM, BRAP, BRD2, BRD3, BRD4, BRF1, BRMS1L, BROX, BTG3, BTRC, BUD23, BYSL, C12orf75, C15orf40, C17orf100, C1QL1, C1R, C3orf38, C8orf34, CABCOCO1, CABLES1, CACNA1A, CACNA2D3, CACNB4, CACNG4, CAMTA2, CAPN3, CARD19, CARNMT1, CARTPT, CASKIN2, CASP8AP2, CAT, CBFA2T3, CBR3, CBX5, CC2D2A, CCDC106, CCDC112, CCDC22, CCDC24, CCDC25, CCDC66, CCDC90B, CCN1, CCN3, CCNF, CCNG1, CCZ1, CD163L1, CD164, CD2BP2, CD74, CDC123, CDC42BPB, CDK5R2, CDKN1A, CDV3, CENPT, CEP170B, CEP20, CEP89, CERS5, CES2, CFAP20, CFAP210, CFAP36, CFAP90, CHPF2, CHRM2, CHST11, CHST7, CHST8, CHTOP, CKMT1A, CLCN2, CLDN10, CLEC16A, CLEC4G, CLP1, CMPK2, CMTR2, CNOT8, CNTN2, CNTNAP1, COA4, COA5, COIL, COL11A1, COL18A1, COL1A2, COL24A1, COMMD10, COP1, COPG2, COQ4, CPEB1, CPNE4, CPSF7, CRACDL, CRAMP1, CRCP, CREB1, CRELD2, CRH, CRIP1, CRNKL1, CROCC, CRYL1, CSF1R, CSRNP3, CSTF2T, CUL4B, CUX1, CX3CR1, CYB5B, CYP1B1, CYP26A1, DARS2, DCBLD1, DCBLD2, DCHS2, DCLRE1A, DCP1A, DDAH2, DDR2, DDX19A, DDX20, DDX21, DDX24, DDX28, DDX59, DENND2A, DENND6B, DEPP1, DEPTOR, DERL1, DHX15, DHX30, DHX8, DHX9, DIS3L, DLEU7, DLG5, DLK2, DNAH9, DNAJB11, DNAJB12, DNAJC11, DNAJC4, DOCK10, DOCK7, DOK4, DOLK, DOP1A, DPM1, DPP7, DRC8, DSEL, DTD1, DTX1, DUS2, DZANK1, DZIP3, E2F4, ECHDC1, ECPAS, EEF2KMT, EFCAB11, EHD2, EIF2B4, EIF4EBP1, ELAC2, EMD, EML2, EML3, ENPP4, ENTPD2, ENTPD5, EPHA7, EPHB1, EPS15L1, EPS8L2, ERBB4, ERCC4, ERCC8, ERMAP, ERVK3-1, ETNK1, EXOC1, EXOSC7, EXTL2, EYA3, FADD, FAM174B, FAM43A, FAP, FARP1, FASTK, FBH1, FBL, FBLN2, FBLN7, FBXO16, FBXO22, FBXO27, FBXO32, FBXO38, FCER1G, FCHO2, FER, FERMT2, FGF1, FGF14, FHIP1B, FICD, FJX1, FKBP9, FLNA, FLNB, FMC1, FMNL2, FN3KRP, FNDC3B, FOLR2, FOXN3, FOXP1, FOXRED1, FRMPD3, FRMPD4, FRZB, FSD1, FTL, FTSJ1, FUT8, FXR1, GABRA3, GALNT10, GALNT9, GALR1, GANC, GATAD1, GATAD2B, GDF11, GEMIN4, GFAP, GFPT2, GGT5, GID8, GIT1, GJD2, GLA, GLCCI1, GLUL, GMCL1, GMNN, GNG13, GNPDA1, GNS, GOLGA1, GOLGA4, GOLIM4, GORAB, GORASP1, GPATCH3, GPLD1, GPNMB, GPR17, GPR61, GRB10, GRIK2, GRIN2A, GSE1, GSTZ1, GTF2H1, GTF3C2, GTF3C3, GUCY1A1, GUSB, GVQW3, H6PD, HAPLN1, HAUS3, HBA1, HCCS, HCN1, HDAC11, HEBP2, HES4, HES6, HINFP, HLA-DPA1, HLA-DRA, HM13, HMGN4, HOOK2, HPF1, HPS5, HS6ST2, HSD17B7, HSDL2, HSPA14, HSPA1B, HSPA2, HSPB1, HSPB3, HYAL3, HYLS1, ICA1, ID1, IER3IP1, IER5L, IFI35, IFT25, IFT46, IGLON5, IGSF11, IL33, ILK, IMPA1, INA, INTS12, INTS13, INTS8, IP6K2, IQCK, IRF2, IST1, ISYNA1, ITGA7, ITPR1, IVD, JPH1, KBTBD2, KCNC1, KCNH4, KCNJ6, KCNT2, KCTD15, KCTD6, KDELR1, KDM3B, KDM6B, KDSR, KEAP1, KIAA0319L, KIAA2013, KIRREL3, KLC4, KLF2, KLF6, KLHL18, KLHL27, KLHL42, KLHL9, KMT2C, KPTN, KTI12, KYAT1, L3MBTL4, LAGE3, LARS2, LENG8, LETMD1, LGI2, LGR5, LIN52, LITAF, LKAAEAR1, LMCD1, LMF2, LMTK2, LONRF2, LRATD1, LRBA, LRP11, LRRC28, LRRK1, LRRK2, LYPD1, LYPD5, LYPD6, MAF, MAFG, MAN1A2, MAOA, MAP2K4, MAP3K10, MAP3K20, MAP3K5, MAPK14, MARCHF11, MBLAC2, MBOAT7, MBP, MCEE, MCHR1, MCMBP, MDGA1, MDM2, MED25, MED7, MET, METTL8, MFN2, MFSD8, MGAT4A, MGAT5, MGP, MGST2, MICAL1, MICU1, MICU2, MIEN1, MIER3, MISO1, MISP3, MKKS, MLEC, MMP17, MOB3A, MOB3B, MPHOSPH10, MPI, MPV17, MROH1, MRPL13, MRPL30, MRPL45, MRPL49, MRPS18C, MRPS25, MRPS28, MSANTD4, MSN, MTA1, MTERF4, MTFR1L, MTHFD2, MTIF3, MTMR9, MTRF1L, MTRFR, MUC12, MXD1, MYEF2, MYOM2, MYPOP, N4BP2L2, NAA15, NAA25, NAA50, NAA60, NADK, NALF1, NCAPG2, NCEH1, NCK2, NEFH, NEU4, NEURL4, NF1, NFASC, NFIL3, NFKBIE, NGDN, NHERF2, NHSL1, NIPAL2, NME4, NMU, NNT, NOC3L, NOL8, NOL9, NONO, NOP16, NOP9, NOSIP, NOTCH3, NPEPL1, NR1H3, NR4A2, NSG1, NSG2, NSMCE1, NSUN3, NT5C2, NT5DC2, NT5DC3, NT5M, NTAN1, NTN4, NTPCR, NUBPL, NUDT15, NUP210, NUP35, NUPR1, NVL, NXPH2, NYAP1, OGFOD1, OPA3, OSTM1, OTUD7A, OTUD7B, OXLD1, OXSM, P2RY1, P4HB, PALS1, PAN3, PARG, PARL, PARP3, PCBD1, PCDHB2, PCDHB4, PCM1, PCMTD1, PCMTD2, PCNA, PCNT, PCNX1, PCSK5, PDGFA, PDHB, PDLIM7, PDP1, PDPN, PELI2, PENK, PFAS, PFDN1, PGAM5, PGBD4, PGLS, PGM2, PHB1, PHC1, PHLDB2, PHOSPHO2, PHYHD1, PI4K2A, PIGL, PIK3IP1, PIK3R4, PIN4, PITPNC1, PLA2G12A, PLA2G4B, PLAGL1, PLAT, PLCG2, PLCH1, PLCXD2, PLEKHO2, PLPBP, PLPPR3, PLXNA3, PMS1, PNMA2, PNMA6F, PNMA8C, PNPLA2, PNPO, PNPT1, POLA2, POLDIP2, POLR1B, POLR1E, POLR2M, POMT2, PPARGC1B, PPIH, PPIL6, PPL, PPM1J, PPME1, PPP1CA, PPP1R13B, PPP2R3A, PPP4R4, PPRC1, PRCC, PRELP, PRICKLE2, PRKAG2, PRMT2IP, PRPF18, PRPF38B, PRPF4, PRRX1, PRXL2B, PSMA5, PSMG4, PSPN, PSRC1, PTGER3, PTGES2, PTK7, PTPN12, PTPRB, PUDP, PUM2, PUS7, PVALB, PXDC1, QRSL1, QSOX2, QTRT1, QTRT2, R3HDM4, RAB23, RAB26, RAB29, RAB2B, RAB33A, RAB33B, RAB39B, RAB4A, RABGAP1L, RAC3, RAE1, RASD2, RASIP1, RASL10B, RASSF4, RBBP5, RBM17, RBM27, RBM33, RBM42, RBM6, RBMS3, RCE1, RCHY1, REEP1, REPS2, RFT1, RFX7, RGP1, RGS19, RGS20, RGS7, RHBDL3, RHOJ, RHOT2, RIC3, RILPL1, RIOK3, RIOX2, RIPK1, RMDN2, RMND5A, RND3, RNF146, RNF182, RNF20, RNF25, RNF8, RO60, ROBO2, RPA1, RPA2, RPAP1, RPAP3, RPP30, RPP38, RRBP1, RRP12, RSPO3, S100A4, SALL1, SALL3, SAMD1, SAMD5, SART3, SAV1, SAYSD1, SBNO2, SCAPER, SCARA3, SDC2, SDHD, SECISBP2, SELENOS, SETD5, SETDB1, SETX, SH3PXD2B, SHANK3, SHC3, SHFL, SHISA6, SHISA7, SHMT1, SHQ1, SHROOM1, SHROOM2, SIN3A, SLAIN1, SLC12A7, SLC22A5, SLC25A1, SLC25A15, SLC25A20, SLC25A41, SLC25A44, SLC27A3, SLC2A3, SLC30A3, SLC35A1, SLC35E3, SLC35H1, SLC36A4, SLC38A10, SLC38A2, SLC39A4, SLC41A1, SLC4A8, SLC5A6, SLC7A1, SLC7A5, SLC7A6, SLCO1C1, SLF1, SLIRP, SLITRK1, SMAD7, SMAP2, SMC5, SMIM17, SMOC1, SMPD1, SMPDL3A, SMPX, SMU1, SNRPA, SNRPG, SNUPN, SNX10, SNX15, SNX5, SNX9, SOCS6, SORD, SOX5, SP1, SP4, SPECC1, SPHK2, SPI1, SPIN4, SPMIP1, SPOUT1, SPRTN, SPRYD7, SPSB3, SPTSSA, SREBF1, SREK1, SRR, SRRM3, SSBP4, SSR1, SST, ST3GAL1, ST6GAL1, ST6GALNAC4, ST7L, STARD3, STARD4, STAT5B, STEAP2, STING1, STOML2, STRADA, STRN, STT3A, STT3B, STX16, STX8, SUCLG1, SUGT1, SUSD4, SYT13, TADA1, TADA2B, TAF3, TAF6L, TAGLN, TAOK1, TAPT1, TARBP1, TARBP2, TBC1D17, TBCD, TBCK, TBL3, TC2N, TCEAL8, TCEAL9, TCF3, TESC, TEX10, TEX30, TFCP2, THAP5, THBS4, THOC6, THSD7A, TIMM10B, TIMP3, TJP2, TLN1, TLN2, TMBIM6, TMED5, TMEM117, TMEM126B, TMEM150A, TMEM161A, TMEM161B, TMEM177, TMEM191C, TMEM196, TMEM237, TMEM245, TMEM254, TMEM62, TMEM87A, TMEM9B, TMOD3, TMUB1, TNFRSF14, TNPO1, TNRC6C, TNS1, TOGARAM2, TOMM6, TOR1B, TOX4, TPCN1, TPM2, TPM3, TRABD, TRAF2, TRAF3IP2, TRIM17, TRIM36, TRIO, TRMT10A, TRMT10C, TRMT6, TSNAXIP1, TSPAN31, TTBK1, TTC39B, TTF1, TTLL5, TTYH3, TUBG1, TUFT1, TUNAR, TYW5, UBA2, UBN2, UBTD1, UCK1, UGGT1, UGGT2, UNC5D, URB1, USP13, USP34, USP45, USP53, UTP14A, UTP15, UTRN, VCAN, VEGFA, VIT, VMA12, VMP1, VPS35L, VPS50, VSIR, VSTM5, WBP4, WDR25, WDR4, WDR46, WDR89, WHRN, WIZ, WNT2B, XIAP, YBX1, YIPF2, ZBTB11, ZC3H4, ZDHHC16, ZDHHC6, ZFAND2B, ZFHX4, ZFP30, ZFP62, ZFP82, ZFR2, ZFY, ZKSCAN1, ZKSCAN5, ZMYND8, ZNF117, ZNF136, ZNF160, ZNF195, ZNF236, ZNF281, ZNF337, ZNF419, ZNF420, ZNF449, ZNF48, ZNF487, ZNF490, ZNF516, ZNF518B, ZNF526, ZNF530, ZNF561, ZNF570, ZNF584, ZNF589, ZNF607, ZNF615, ZNF668, ZNF687, ZNF7, ZNF737, ZNF768, ZNG1E, ZNHIT2, ZSCAN5A, ZSWIM1, ZSWIM6
